Paper: PMC6797655
Gene lists read by software from the paper's tables and supplementary files (Rummagene). Names were converted to human gene symbols, whatever the organism studied; row order is not kept.

Column: 10549_2019_5405_MOESM1_ESM.docx-0-Gene_symbol
Caption: Supplementary material 1 (DOCX 26 kb)
Genes (25): CAV1, CCND1, CDH3, CLDN4, EGFR, EPCAM, ERBB2, ESR1, FGFR4, FOXA1, GLI3, GRB7, IGFBP4, IGFBP5, KCNK1, KRT17, KRT19, LAMB1, LOXL2, MAGEA3, MAPT, MLPH, PDGFRB, PGF, PITX2

Column: 10549_2019_5405_MOESM1_ESM.docx-0-Gene_symbol_1
Caption: Supplementary material 1 (DOCX 26 kb)
Genes (19): ETNPPL, HES1, KRT5, NPY1R, PLAT, PTCH1, PTEN, PTPRN2, S100A3, SCGB2A2, SCUBE2, SLIT2, SMO, SNAI1, SNAI2, SRC, STEAP1, TWIST1, WNT5A

Column: 10549_2019_5405_MOESM1_ESM.docx-1-Gene
Caption: Supplementary material 1 (DOCX 26 kb)
Genes (33): CAV1, CCND1, CDH3, EPCAM, ERBB2, ETNPPL, FGFR4, GLI3, GRB7, HSPB7, IGFBP4, IGFBP5, KCNK1, KRT5, LAMB1, MLPH, PDGFRB, PGF, PITX2, PLAT, PTCH1, PTPRN2, S100A3, SCGB2A2, SCUBE2, SLIT2, SMO, SNAI1, SNAI2, SRC, STEAP1, TWIST1, WNT5A
